Paper: PMC12878713
Gene lists read by software from the paper's tables and supplementary files (Rummagene). Names were converted to human gene symbols, whatever the organism studied; row order is not kept.

Column: ao5c09973_si_001.pdf-0-Atom_3
Genes (7): C7, C4A, C2, C3, C12orf57, C9, PLAC8

Column: ao5c09973_si_001.pdf-1-Atom_4
Genes (9): C6, C3, SUPT20H, C2, PLAC8, C9, C12orf57, C7, C4A
